Paper: PMC12276618
Source: Rummagene, which extracts columns of genes from supplementary tables. Genes are given as human symbols even where the study used another organism, and not in the table's order.

Column: mmc1.docx-4-Part_6_Parental_adherence_to_Expanded_Program_on_Immunization
Genes (10): ATP5PF, F10, F11, F12, F2, F3, F5, F7, F8, F9
